Paper: PMC4964500
Source: Rummagene, which extracts columns of genes from supplementary tables. Genes are given as human symbols even where the study used another organism, and not in the table's order.

Column: ijms-17-01126.nxml--Gene_Name
Caption: with hypertrophic differentiation of chondrocytes [22]. The expression of hypertrophy-related genes is summarized in **Table 2**  Expression of hypertrophy-related genes in OA cartilage and correlation with the severity of OA (n = 12). RT-PCR was performed to assess gene expression. Pearson correlation was used to examine the correlation between gene expression and the severity of OA. Y axis = 0, indicated by #, means this gene is under the detection level. p < 0.05 was considered statistically correlated. ns: no correlation; * p < 0.05, ** p < 0.01: significant correlationRUNX2COL10A1IHHAXIN2BMP2
Genes (7): ACAN DKK1 COL1A1 COL2A1 GREM1 FRZB SOX9
